Source: Rummagene, which extracts columns of genes from supplementary tables. Genes are given as human symbols even where the study used another organism, and not in the table's order.

Genes (229): AARD, ABCE1, ABRACL, ACSL3, ACTB, ACTR3, ADD3, AKR1A1, ALCAM, ANKRD30A, ANXA2, AP1S1, AP3S1, AREG, ARHGEF35, ARLN, ARPC2, ATOX1, ATP5MJ, ATP5MK, ATP6V1G1, BAMBI, BLVRB, BNIP3, BNIP3L, BRI3, BZW1, CALM1, CALU, CASP14, CBR3, CD24, CDC42, CKB, CLCA2, CLIC3, CLPSL1, CLTC, COMMD3, COPS9, COX20, COX4I1, CREB3L2, CRIP2, CSRP1, CTNND1, CYB5A, DAAM1, DBI, DCPH1, DSP, DST, DSTN, DYNLL1, DYNLT1, EGLN3, ENAH, ENO1, EPCAM, ERO1A, FAM162A, FBXW7, FNBP1L, FSCN1, GAPDH, GGCT, GNB2, GNG5, GPI, GPNMB, GSN, GSTK1, GSTM3, GTF2H5, GUCY1A1, GUK1, H3-3A, H4C8, HEBP2, HILPDA, HIPK2, HMGB1, HSP90AA1, IFI27, ITGB1, JPT1, JUND, KDELR2, KIF5B, KLK11, KRT7, LDHA, LGALS3, LMAN1, LMBR1, LMO4, LPP, LRBA, LRRFIP1, LSM3, LSM6, LSM7, MAP1LC3B, MKRN1, MSRB2, MT-CO1, MT-CO2, MT-CO3, MT-CYB, MT-ND3, MT-ND4, MT-ND4L, MT-ND5, MT1X, MTERF2, MTPN, MTRES1, MUC15, MUCL1, MYH9, MYL12A, MYL12B, MYL6, NAA50, NAMPT, NDRG1, NDUFB11, NDUFB2, NDUFB4, NDUFC1, NQO1, NR2F1, NUDT8, P4HA1, P4HB, PAK2, PCMT1, PDCD10, PDSS2, PEBP1, PERP, PGAM1, PGK1, PGLS, PHGDH, PHPT1, PIK3R1, PKM, PLCG2, PLRG1, PNRC1, POP7, PPA1, PPIA, PRDX1, PRKAR2B, PRLR, PSMB1, PSMB2, PTGES3, QRSL1, RAB18, RAC1, RAD21, RBX1, RHOC, RPL22, RPL24, RPL28, RPS28, RPS3A, RRAS, RTN4, RUNX1, S100A10, S100A11, SCOC, SEC61G, SELENOP, SERP1, SH3BGRL3, SLC25A3, SLC38A1, SMARCA5, SNRPF, SNX3, SOX4, SPINK8, SPTSSA, SSBP1, STMP1, SUB1, SYPL1, TAGLN2, TCAF1, TFAP2A, TFG, TMA16, TMEM263, TMSB10, TNFRSF12A, TNNT1, TOMM20, TPM1, TPM4, TRIP6, TSPO, TUBA1A, TUBA4A, TXNDC17, UBA52, UBE2E3, UBE2H, UBL3, UBL5, UBN2, UQCR10, UQCRH, VAV3, VDAC1, VEGFA, VIM, WASF2, YWHAH, ZDHHC9, ZFP36L1, ZKSCAN1, ZNHIT1, ZYX
Column: Table1.xlsx-Table_S1-Unnamed_5

Paper: PMC12549584
